Gene lists read by software from the paper's tables and supplementary files (Rummagene). Names were converted to human gene symbols, whatever the organism studied; row order is not kept.

Genes (40): ADAM28, ANTXR1, APBB1IP, ARHGAP25, ARHGAP30, ARHGAP9, CD27, CD48, CEP85L, COL12A1, COL1A2, COL3A1, COL5A2, COL8A1, CYTIP, DKK3, DOCK10, EVI2B, FBN1, FSTL1, GLT8D2, GUCY1A1, GUCY1B1, HCST, IL10RA, IL16, ISLR, KLHL6, LMCD1, LUM, OLFML2B, PLCG2, RHOH, SDC2, SNX29, SPARC, SULF1, TBC1D10C, TRAF3IP3, VCAN
Column: Table_1.XLSX-Sheet4-Supplementary_Table-S4_Subtype_template_genes
Caption: To comprehensively depict the immune landscape of the identified subtypes, published functional gene sets (**Table S11**)  Dataset and gene sets enrolled in this study  Click here for additional data file

Genes (43): ACVR2A, APC, ARID1A, ATAD2B, ATM, B2M, BCL9, BCL9L, BMPR2, BRAF, CASP8, CD58, CDK10, ELF3, FBXW7, GABRB2, HLA-B, KRAS, LARP4B, MAP2K4, MBD6, MECOM, NRAS, OR6K2, P2RY11, PHGR1, PIK3CA, PIK3R1, PLEKHA6, PTEN, RFX5, RNF43, RPL22, SMAD2, SMAD3, SMAD4, SOX9, TCF7L2, TGIF1, TP53, ZBTB20, ZC3H13, ZFP36L2
Column: Table_1.XLSX-Sheet7-Supplementary_Table-S7_Wilcox_test_analysis_on_identified_significant_mutated_genes_between_active_stroma_and_active_immune_class

Paper: PMC6965328
